Paper: PMC7160604
Gene lists read by software from the paper's tables and supplementary files (Rummagene). Names were converted to human gene symbols, whatever the organism studied; row order is not kept.

Column: medscimonit-26-e920212.nxml--Gene_symbol
Caption: associated with OS in the log-rank test (p<0.05), and these genes are shown in **Table 1**  Sixty-one genes with prognostic value of BC from the TCGA databaseCD96MS4A1CD37IL16PLAC8CLEC9AGZMMTHEMISSLFN12LTNFSF14IL12BGIMAP1CCR4TLR10SASH3IL7RCXCR3ITKCCL11CD3G
Genes (21): BLK, CD2, CD3E, CD40LG, CD5, CD52, GIMAP7, GPR171, GPR18, GRAP2, HLA-DQA2, HLA-DQB2, KLRB1, LILRB5, MMP1, S1PR4, SHISAL2A, STAP1, TESPA1, TNFRSF13B, TRAT1

Column: medscimonit-26-e920212.nxml--Gene_symbol_1
Genes (19): APBB1IP, CCR5, CD19, CD226, CD3D, CD48, CD6, CD69, CLEC4C, CNR2, CXCL9, DTHD1, FCRLA, GZMK, JCHAIN, LRRC2, PYHIN1, SCML4, SH2D1A

Column: medscimonit-26-e920212.nxml--Gene_symbol_2
Genes (20): CCL11, CCR4, CD37, CD3G, CD96, CLEC9A, CXCR3, GIMAP1, GZMM, IL12B, IL16, IL7R, ITK, MS4A1, PLAC8, SASH3, SLFN12L, THEMIS, TLR10, TNFSF14
